Paper: PMC2783569
Source: Rummagene, which extracts columns of genes from supplementary tables. Genes are given as human symbols even where the study used another organism, and not in the table's order.

Column: v1.xml-Table_1-Symbol
Genes (15): PPTC7, PTPRN, PPP1R12A, PTPRH, PPFIA2, PPP1R15B, PPP6C, MTMR12, PPEF1, DUSP23, PPP1R12C, DUT, PPP1R14D, PPP1R10, PTPRA

Column: v1.xml-Table_2-Symbol
Genes (47): CKS1B, HGS, BMPR2, SKP2, NME3, FCSK, PRKD2, PLK1, CDK8, ANKK1, PINK1, PFKFB1, CIB2, HIPK2, MAP3K4, MAPKAP1, UHMK1, TTK, MAPK8IP1, MAP2K3, PIK3R2, EPS8L1, CALM2, FLT3, PFKFB2, IP6K1, CDK11B, SPEG, STK11IP, PKIG, STK38L, MUSK, NEK9, PRKCQ, CDK13, CSNK2A2, PDGFRA, PRKCD, TPK1, PIK3C2G, UCK1, MAPK8IP3, CDK4, CDK14, MYLK2, PI4K2B, AURKB
